Source: Rummagene, which extracts columns of genes from supplementary tables. Genes are given as human symbols even where the study used another organism, and not in the table's order.

Genes (9): ATP5PF, ERMAP, F10, F2, F3, F5, F7, F8, F9
Column: 41598_2023_Article_33606.nxml--Low_Frequency; 41598_2023_Article_33606.nxml--Unnamed_6
Caption: in the low, medium and high frequency ranges. The results are displayed in Table **5**  Extraction of lower bounds for SC, AD and RD fault conditions in pre-defined frequency bandsF1F2F3F4F5F6F7F8F9F10

Genes (8): ATP5PF, F10, F2, F3, F5, F7, F8, F9
Column: 41598_2023_Article_33606.nxml--Unnamed_12

Paper: PMC10123073
